Paper: PMC8770712
Gene lists read by software from the paper's tables and supplementary files (Rummagene). Names were converted to human gene symbols, whatever the organism studied; row order is not kept.

Column: 43556_2021_Article_64.nxml--Gene_Name
Caption: of the BLAST program was applied to identify the highest homology to identified peptides [**2**]  Significant sarcoidosis classifiersCFL14FLI|AITPR3CCL22DSPRAB36PAR4RGC32DPY19L2ERBB4NEXMIF1ZZPIL17ASH3YL1RAB12TRG10POLBINADL
Genes (14): CCL22 CFL1 DPY19L2 DSP ERBB4 IL17A ITPR3 NEXMIF PATJ POLB RAB12 RAB36 RGCC SH3YL1
